Paper: PMC12487861 (part 1 of 3)
Source: Rummagene, which extracts columns of genes from supplementary tables. Genes are given as human symbols even where the study used another organism, and not in the table's order.

Column: jciinsight-10-193038-s225.xlsx-Fig_2f-Unnamed_0
Genes (1400): JUND, SEMA3C, ADAMTSL4, RBKS, RNH1, MDK, GSN, SOX8, SQLE, NTM, KLF9, TNC, ITM2C, FGF7, REXO2, NEU1, PKM, ECHDC2, PDGFRB, PPP4R2, PPID, SMC5, PPFIBP1, ATP6V1C1, FMO2, CD151, FOSL2, TPPP3, WNT9A, TENT5B, ABCA10, ZEB2, CNN3, TIMP2, UAP1, RASD1, EIF1B, ANGPTL4, RHOA, INSIG1, SNCG, ADGRD1, SPTSSA, BZW1, HMGA1, FRMD6, LRRN4CL, TNFSF9, INPP1, MYO6, GDF10, PPIC, IRX5, HNRNPH3, APBB2, MYL6, CHSY1, GMPR, DPT, USP54, EFNB2, CYBRD1, PTK7, CHCHD10, SNAI2, SDK1, ADH1B, HSPA1A, NFKBIZ, FAM110B, ABCA8, LRRFIP1, C7, IL15RA, COL13A1, MEOX2, ATP2B1, MAN2A1, FBLN2, HM13, PODNL1, CILP, RPS6KA3, GFRA1, DUSP5, JCAD, MARVELD1, NFKB1, DDX51, CTSH, HSPA9, STK3, GALNTL6, SFXN3, MT-ND5, NFIB, SYNGR2, QPCT, SERPINH1, CAPN2, SIK3, PAMR1, THBS1, IGFBP2, ETNK1, COL21A1, PAK3, GLI3, EBF1, P2RY14, CD99, ARL2, SOCS3, PLEKHA6, LONRF1, PDXK, CAV2, SBDS, RASAL2, LRCH1, CBLB, SERPINB1, CRIP1, H3-3B, MGAT5, PSMA7, ERF, FLT3LG, CKS2, MT1E, SPHK1, CLEC1A, DIO2, ANGPTL1, WIF1, CRTAC1, CASP3, LRRC2, APOC1, IGFBP3, CHORDC1, SLC6A6, ING1, LAMC3, NHERF1, TAX1BP3, FZD4, FAM107B, SRM, NOTCH3, AFAP1L2, MAP3K8, SPRY2, BMP2, FZD1, VIT, ODC1, NR2F1, NFKBID, JAG1, LGR5, MYO1C, AIG1, MYL9, MFAP2, CEBPB, S100A10, ANXA5, CLK1, DYNLL1, COL6A2, GLA, C1QTNF4, ARL4A, SRSF7, FXYD6, ZBTB35, FHL1, LARP6, MT-ATP8, SELENOP, ITPKC, RELB, CCN5, SFPQ, S100A6, B2M, REL, SDCBP, CYP51A1, CD200, ACTRT3, BCAS2, SMOX, HSPD1, FHL3, ARHGAP24, HRH1, HSD3B7, GADD45B, PITPNB, KCTD9, NTN1, MAP1LC3B, PID1, DSE, NUCB2, SFRP2, YWHAZ, GAS6, MCTP1, FKBP4, SH3KBP1, PMEPA1, CCND2, MLF1, DUSP8, FBLN1, COPZ2, PTCH1, BTG2, C3orf70, C11orf96, JUN, ARHGAP10, RAN, EIF4A1, RSRP1, FAM50A, CCPG1, MEDAG, SSPN, TECR, RABAC1, MAP1A, FXR1, RELL1, EFNA1, AHSA1, AEBP1, CHD1, COCH, HSPA4, REV3L, ALDH3A2, HOMER1, ITGA6, ETS2, C1QTNF3, TNNC1, FIBIN, AHNAK2, JAM3, LTBP1, CH25H, DOCK11, KIAA1671, FAM43A, DOCK6, ATXN7, H2AX, UST, MARCKS, GPBP1, BTG1, AKAP1, TSHZ2, SLC3A2, CAMK2N1, PLS3, PMAIP1, ARHGEF28, PPP2CA, ANXA11, CDK2AP1, TGIF1, MORF4L2, PDLIM7, MICAL2, RELN, NR4A3, MT-ND2, NAB1, SCARF2, NIBAN1, LRP1B, DNAJB6, SNTB2, CCNL1, DUSP1, NFE2L2, TSPYL2, DNAJB4, MIDN, ACTN1, UBR1, CYS1, HIPK3, LDLR, SOX9, KLK1, RPS27, TXN, DEDD2, JDP2, RTL8C, MEF2A, P4HA3, SEC11C, HIF1A, NGF, ZNF385D, SLC22A3, SOX5, CNTFR, TCIM, GLUL, MKX, BCL3, SPARC, PLK2, CYP7B1, RNF157, SLC24A3, LITAF, COL1A1, ARHGEF2, RSRC2, BHLHE40, HLA-C, WSB1, SCARA5, GAS1, MGLL, NGFR, COL15A1, TSPAN11, PLA2G2A, SPRY4, CD55, TPM4, PGF, ITGA1, CFL1, TAGLN2, SSBP2, YPEL2, ITGB5, GNAI2, MVP, CAVIN1, CKB, CTSK, NOLC1, PLPP3, KRAS, LAMC1, LAMB2, EGR2, APOE, CAPS, PRG4, CD44, NRP1, RILPL2, DDIT3, HYCC1, YWHAG, LRRC15, RBPMS, DDAH2, SUSD6, ADIPOR2, KMT2E, ABI3BP, SPSB1, LRIF1, CCN3, ASIP, SARAF, COL4A1, PTN, CYSTM1, TIMP3, ZNF331, CNN2, RPS27L, ICAM1, BICC1, SRSF3, TOB1, TNFRSF19, FMOD, PDGFA, FOXD1, RAB3IL1, QSOX1, TFPI, ZFAND5, CCL21, MIDEAS, FBXO32, KCNT2, JUNB, LMO7, KDM6B, EPS8, ABLIM1, FNBP1L, PTGIS, SORBS1, ENG, CIMAP1B, BRD2, OMD, SNRPG, STAT3, CCNT1, PDZRN4, HTRA1, LGALS7B, INTS6, PERP, SH3PXD2A, ACTG1, SUGCT, MAP4, RGS16, PLEKHO1, LIMD1, NUCLEOLIN, GAREM1, THBS3, CACYBP, OLFML2B, CPE, CYP4B1, FDFT1, RBP4, PSAP, G0S2, CRLF1, EFNB1, F3, ANXA1, MYO10, AK1, CD81, EFS, ISYNA1, CYB5R3, ELOVL5, WTAP, PDLIM5, CDKN1C, HSPA4L, NPDC1, CCDC146, CPEB2, PCBP1, ADGRL2, DDIT4, G3BP2, IL18, FAM180B, TOP1, YWHAE, ANXA4, KLF4, HNRNPU, ECM1, BACH2, TAC1, FBN1, SBNO2, ENO1, PRELP, VKORC1, PLXDC1, MASP1, FXYD1, ARL5B, ACKR3, FGF18, CRIP2, PTPRG, FOS, FAT4, CDH13, TNFRSF11B, ETV4, SPON1, SIRT1, HSPA1B, COL8A2, MGST3, HILPDA, LAMB1, MGP, ST13, PSIP1, COL28A1, KIF22, SLC12A2, MRPL18, RCN3, RBFOX2, PDK4, TMBIM1, EMP3, NR1H3, IER3, TENM4, PPP1R10, PHLDA1, RARRES2, A2M, TNIK, ACAT1, MCL1, DNAJA4, MSN, SHISA6, RPS4Y1, RAB31, SEPTIN9, UBASH3B, AXIN2, SYNE2, SEMA3B, HNRNPDL, TUBB6, BAMBI, RERG, SH3GL1, ARID5A, TRIM47, BGN, TMEM176B, PDE4D, HSP90AB1, CD34, CALCRL, RAB5A, CXCL14, NUDT4, SOD3, CAPNS1, SEMA4A, RSPO1, BAG3, COL5A1, SLIT3, NBL1, IRF1, TRAF4, CCN1, KIAA0930, GLIS1, KLF12, ASAP2, SLC2A1, TUBA1A, FAM114A1, HCFC1R1, GOLIM4, EFEMP1, FGFBP2, UGCG, THBS2, C1S, KLK11, PLXDC2, ECRG4, LUM, COL6A3, CSRNP1, PRPF38B, ILK, PDGFRA, MRPS6, LHFPL6, CSPG4, LMNA, CAST, RND3, OLFML2A, FXYD5, EHD2, RASSF2, GLUD1, LTBP2, TAGLN, DYNC1I1, DEPP1, DIAPH1, EDNRA, HMCN1, MAMDC2, TLN1, PAM, COL3A1, SLC7A2, CERCAM, CYP1B1, PSME2, NFIX, COTL1, UBE2D3, OAF, SAT1, TSKU, AHNAK, OLFM1, PPP2CB, SLFN11, PSAT1, IER5L, P4HA1, TJP1, SERTAD1, EMILIN3, PLP2, EPC1, PRKG1, DNAJA1, PAG1, ACTB, RECK, CCDC80, CLIC4, SERP1, COL1A2, KIAA0040, CAB39L, FZD2, IQGAP1, COL18A1, SERF2, COLEC12, NFIA, CORO7, NDFIP1, SECTM1, GUCY1B1, MRC2, SELENOT, SOD1, MUSTN1, SLC25A5, PDPN, VASN, PTHLH, FOXS1, TAF7, DKK3, TENM2, GPR4, SERTAD3, PCOLCE2, COL23A1, PIM1, CAPG, SEC23A, CAVIN2, MT-CO2, MYLK, TMEM204, MMP21, CRISPLD2, MAFF, GFRA2, TRA2B, TGFBI, MMP2, MT-CO1, HNRNPA2B1, PRUNE2, ADAMTS17, ANXA2, SLC43A3, TNFRSF21, PIM3, NKD2, GLT8D2, ABCC9, FHL2, TMEM100, SMAD9, MKNK2, CLEC3B, UBL3, PNP, CCT6A, CLTB, HES4, CC2D1A, CLDN1, LDOC1, HOPX, XG, CTSB, TNXB, MATN2, ATP6V0C, ISM1, GPNMB, HMGN1, CDIP1, GSTM3, MAFB, SSC5D, SCCPDH, NLGN1, PTRH2, GPC6, NR4A1, SEMA6D, EGFR, HAS1, DOCK9, NUFIP2, SLC22A31, DIO3, ESYT2, SEPTIN7, B3GNT2, YBX3, FN1, HSPB1, GTF2B, SHISA3, AFDN, IFT25, ABL2, CIRBP, TUBA1B, HIVEP2, ADCY2, PLEC, PHLDA2, MYC, CHN1, HDX, FSTL1, MTOR, C3, CD109, SWAP70, ANGPTL5, UBE2S, LRRC7, CSTB, PEAR1, RDH5, PRICKLE1, CCT4, DNAJB11, IGF1, TMEM176A, ADAMTS5, RPS26, ENTPD2, HDGFL3, SPRY1, EPHA3, NTMT1, AMD1, IGFBP7, HGF, SCLT1, PALMD, MFAP4, AKAP12, LDLRAD4, BMPR1B, ERO1B, RGMA, C1R, SPRED2, GABARAPL1, GPRC5C, RBM25, EMP1, C17orf67, S100A11, APCDD1, AKR1C2, CCL2, MFGE8, CSRP1, EGR3, SPARCL1, PLTP, AFF3, MEPCE, TBX2, NR2F2, PTGS2, TNFRSF12A, WNT11, RFLNA, NRIP1, DNM1, GAMT, SLC29A1, CRYAB, CXCL1, PRDM8, FRMD4B, FOSL1, PTGES3, NID1, SELENOK, UBE2E2, ARHGDIA, PCDHB4, TMT1A, SOX4, RND1, SAV1, KANSL1L, COBLL1, DCN, KAZN, ARL4D, ELOC, PTPN14, COL12A1, SERPINF1, CP, TRPS1, CLEC11A, JAM2, CPXM1, IP6K2, SPTLC2, RCAN1, HNRNPC, ADAMTSL5, LRFN5, NPM1, MYO1B, TAMALIN, ITGA11, RAP1B, UGDH, PDGFRL, PRDX1, ANKRD37, TMSB4X, NFATC1, LAMA4, CCNA1, SUSD2, TLE2, BST2, VEGFA, STMN1, TMEM45A, EZR, SCML1, TRIB2, RASL12, PDE10A, F10, STXBP6, LAPTM4A, ITM2B, H2AZ1, AHR, SERPINE2, PRMT9, AQP3, NHERF2, DAD1, VCAM1, LRRC8D, THSD4, DAAM2, THY1, NEGR1, LZTS1, DNAJC27, PRRX1, LDB2, HSPE1, HSPB7, SLC2A3, MT-ND3, IFITM3, RRAS, SLC5A3, AVPI1, DYNLT3, ADM, EDIL3, FBN2, LDHB, SLC38A2, LTBP3, RUNX2, ENPP1, MSMO1, PEAK1, ALDH1A3, COXFA4L2, ALCAM, AKIRIN1, TCEAL7, PHLDB1, EIF5, PELI1, APOD, GPC1, MFAP5, MT-CYB, ADIRF, STC2, DLEU7, MT1X, SERPINA3, MISP3, USP36, RPS12, PTBP3, COL8A1, TNFAIP3, TM4SF1, ARL13B, PEA15, BASP1, MOXD1, BLVRB, POLR2L, LGALS3, TENT5A, FAM3C, ANTXR1, CTSC, ATF3, GEM, ARF1, TRIB1, CRISPLD1, CFAP161, TTC39C, FNDC1, KIAA1217, UBE2K, HNRNPA1, F5, KCTD12, MPRIP, MAPRE1, VAT1, ID1, DUSP16, FOSB, COQ10B, FAXDC2, TLE1, PSD3, FNIP1, FAM20A, TCP1, PLCB1, CHLSN, ADAMTS4, COMP, COL16A1, NFKBIA, ASPN, MT-CO3, CBR3, CEBPD, CEP85L, ATP8B2, SPTBN1, STIP1, UBC, POSTN, KLF10, FNIP2, MAPK1IP1L, RARB, BACH1, FBXL14, HMGCR, NECTIN2, HMGCS1, PHGDH, RSPO4, DRC4, ECM2, ZNF326, AFAP1, GDF15, SQSTM1, PRKCA, ARIH1, TWIST1, MOK, COL5A2, IFI27, HDLBP, DSTN, AQP1, EPDR1, GAB2, CTBP1, ZFP36, TSPO, ISLR, XBP1, RLF, CDV3, MAFG, RPLP1, SPATS2L, HNRNPH2, MRAS, RBM39, ATG101, ALX4, PNRC1, TAF1D, MAP1B, PPP1R14B, RPS21, PDE7A, UTRN, CDKN1A, RNASET2, RCN1, TXNIP, HES1, SUN2, FKBP5, DPYSL2, FEM1C, LGALS3BP, PPL, PCDH8, ZFYVE21, NDUFA13, THSD1, ATP1A2, TAFA5, CSGALNACT1, EPHX1, DPYSL3, IER2, NR4A2, TSHZ3, HSP90AA1, LMTK3, LUC7L, PKDCC, PKD1, SGK1, PDE5A, CADM3, CMKLR1, ADAMTSL3, RGS6, KLF2, SCARA3, UBB, GJB2, CYP26B1, NAAA, CACNA2D3, LFNG, RPS18, ITPRIP, LSAMP, CRABP2, TIAM1, RNF24, PDGFD, RARG, DUSP11, CTHRC1, IER5, SEPTIN1, ACTN4, ABCA9, ZBTB10, LRRC59, MSX1, SULT1A1, ZFP36L1, PPP1R15A, ANGPTL7, CBARP, TMPO, ANK2, COL9A3, LAMP1, VMP1, BNC2, WFDC1, SCX, RETREG1, SMOC2, LPCAT2, SVEP1, BAIAP2, ACTA2, SMIM3, WNT5A, PLK3, PDLIM3, EIF1, S100A4, NDRG1, GABARAPL2, IQCJ-SCHIP1, IL11RA, HMOX1, FBLN5, SEMA3G, ATL3, IFI16, CAVIN3, CDC42EP3, TBCB, ARHGDIB, PRSS23, HIC1, LOX, STK17B, MICOS10, CDH19, SLC1A3, CDC42EP2, DDX5, LPAR1, CHRDL1, EDNRB, PLEKHB1, SLC25A33, HNRNPA0, MXD1, PAWR, TIPARP, HPSE2, RPS28, SLPI, IL6, CITED2, SEC31A, GAB1, AKR1C1, RAMP1, TCF7L2, GPX3, MBNL1, SMTN, KIAA1755, IGFBP5, PLPP2, WLS, PTCH2, GPRC5A, MMP11, DPP4, SLC20A1, SKP1, TLN2, PFKFB3, ITGB4, LRP10, ARMCX3, TWIST2, COX7A1, VCL, SASH1, CLSTN3, CPAMD8, PLSCR1, GGT5, CDC42EP5, SREBF2, CXCL2, APLP2, FAM53C, IL34, MT2A, NNMT, GLDN, LSP1, TPM1, CFH, RPL22L1, BTG3, IL1R1, VWA1, KDSR, RPS29, GALNT13, ITM2A, C1QTNF1, OGN, GLI1, ATP2B4, TSC22D1, NOCT, PRSS12, LTBP4, A1BG, RPL39, TRIM69, CDO1, RASL11A, SPON2, SKI, ARF4, DACT1, TCP11, SERPINE1, PTMS, PFN1, TCEAL9, AOPEP, RRAD, IGFBP4, PAPPA, RAMP2, SBSPON, ARHGAP42, UACA, OLFM2, CD9, FAM171B, IGF2, OSR2, ANKH, HINT1, UBE2B, GSTM5, NQO1, THBS4, TENT5C, KLF5, MCC, ETV1, FCGRT, MAT2A, SFRP1, TMEM47, PHLDA3, BAZ1A, RTKN, NRP2, PPM1D, PRNP, FGL2, CNTN4, TUBB4B, MT1M, FOXP2, FAIM2, FOXD2, FLRT2, NFIL3, MARCKSL1, CCL19, MRGPRF, F13A1, CYCS, MTSS1, HLA-B, ZC3H12A, FLNA, EIF4A3, RFTN1, NAMPT, CD8B2, ROBO2, CD74, CTNNAL1, CALR, ASS1, TRIO, REM1, TRA2A, RPL28, ZSWIM6, CFD, PLAAT3, MYADM, FOXC1, SLCO1C1, FAM241A, CLEC14A, SH3BP5, NFIC, CALM1, WWTR1, BMP7, SCRG1, HSPH1, DDX3X, DAAM1, SIPA1L1, TYMP, RBMS3, JMJD6, SCN7A, FSTL3, ANGPTL2, CLIC1, IFRD1, CYGB, ABCA6, EIF4A2, THBD, CALU, FOXC2, ARL6IP5, COL6A1, TCF4, TUBB2B, DKK1, ID4, KCNE4, IFITM1, DBNDD2, MT1A, ACSL3, KANK4, GPC3, ZFAND2A, ATOH8, ARG2, PTMA, HIBCH, PTGDS, CXCL3, NDRG2, ID3, GADD45A, CXCL12, BOC, SH3BGRL3, ZBTB21, NDUFA11, GADD45G, EBF2, COL4A2, SH3RF3, HTRA3, SFRP4, INMT, RPLP0, PLEKHA4, ADAMTS1, PLA2G5, PCOLCE, TSPAN4, SOD2, MEGF6, TUBB2A, PHC2, IDI1, FGF13, YWHAH, LGALS1, HEY1, WNT6, DNAJB1, CDK2AP2, TPT1, C19orf33, CILP2, IGFBP6, CLU, STARD13, TBX15, ENHO, EGR1, KLF6, HSPA8, LEPR, VGLL3, C1QTNF2, STIM2, HEYL, TPM2, CAV1, HSPA6, RUNX1, HNRNPF, DST, FRZB, ITGA7, OSER1, CCDC85B

Column: jciinsight-10-193038-s225.xlsx-Fig_2f-gene
Genes (1385): TRIB1, PTRH2, DPYSL2, RASD1, THY1, CCNA1, PLA2G2A, IGF1, CD8B2, BOC, PDK4, ETNK1, EPC1, FBXO32, RNF157, KCNE4, ACTN1, FBN1, TLE1, UBR1, UBL3, SUSD6, FNBP1L, DNAJB6, MEF2A, FXYD5, CYP51A1, ENO1, SOD1, PCOLCE2, SMOX, TSPO, MRAS, G3BP2, ANGPTL7, SREBF2, BST2, CCT6A, PDLIM3, ABL2, GSTM3, SBNO2, BACH2, MIDN, PTPRG, LAMC3, FRMD6, FAM107B, SSBP2, COL5A2, B3GNT2, ADAMTSL3, LSP1, HMGN1, C1QTNF3, IP6K2, UBE2B, PHC2, UTRN, GAREM1, CRTAC1, RARG, RRAD, RERG, SEC23A, GADD45A, BMP2, CDK2AP1, EGR2, MUSTN1, LGALS1, ETV4, TIMP3, MAFG, RASSF2, APLP2, DNAJC27, UST, TFPI, FAT4, WSB1, HNRNPF, SERPINE1, FHL1, SMIM3, WTAP, POLR2L, HES1, ASS1, MDK, COL9A3, SRSF7, NR2F1, MT-ND3, EFNB1, PDZRN4, SNAI2, AHNAK, NGF, IER3, PKD1, KCTD12, ECHDC2, MYO1C, RELN, CSGALNACT1, CD34, KMT2E, FAM241A, AKR1C1, LDLRAD4, ALDH3A2, NPDC1, CP, KLF4, FOSL1, TRIO, VCL, SMTN, CAPS, LAMB1, TCP1, PIM1, LHFPL6, YWHAE, C1QTNF1, CRISPLD2, LRRC59, ANGPTL1, AKR1C2, RELL1, SPTBN1, IFI16, SCX, DNAJA1, CDKN1A, DACT1, NOLC1, MT2A, CTBP1, MGP, CBLB, SELENOT, TMEM176A, ADIPOR2, RBMS3, SH3RF3, COL18A1, KIAA1217, EPS8, RASL12, NDUFA11, DAAM1, SPON1, SCCPDH, SFRP4, NFKBIZ, GLA, MYLK, SFRP1, NR4A2, NDRG1, SH3BGRL3, ELOC, BAZ1A, STAT3, RPS26, SUGCT, GNAI2, APCDD1, CDV3, BAIAP2, VAT1, YWHAZ, NUFIP2, MOXD1, PCOLCE, RNF24, ARHGEF2, DAAM2, CITED2, PDE7A, DKK3, ITM2B, HNRNPU, MCL1, ESYT2, HPSE2, STARD13, CYP26B1, GALNTL6, CCN1, RPS4Y1, RRAS, EIF1B, CCDC85B, AVPI1, EMP1, PTCH1, HSPD1, BICC1, ADAMTSL5, RSRC2, CCND2, ING1, PDGFRA, USP54, ACTB, MTOR, CXCL2, CLEC3B, RPLP1, PRNP, PTMS, GPRC5C, SERF2, TOB1, SERPINA3, DYNLT3, SQSTM1, RBFOX2, SLC25A5, EIF1, MARCKS, RSRP1, KRAS, DUSP1, AFAP1L2, KIAA0930, HDLBP, TSPAN11, PDE5A, APOC1, KDM6B, ITM2C, PELI1, WIF1, CYBRD1, NR2F2, TAFA5, DIO3, PAM, LTBP3, COMP, PLTP, ITGA11, ANXA1, SHISA6, ZFYVE21, DPT, SMOC2, RHOA, OSR2, NTMT1, ATOH8, SAT1, AQP3, RTL8C, HTRA3, DDIT4, CYP1B1, JUND, CLIC4, C3, OGN, GAMT, TNFRSF11B, ZNF385D, SLC5A3, VIT, PRSS12, UAP1, GLI1, SQLE, ATG101, RNH1, SLC20A1, POSTN, MGLL, PMAIP1, MYC, ARHGEF28, LRRFIP1, HNRNPH2, KCTD9, LTBP1, HSP90AB1, PRRX1, EIF4A3, ADM, LFNG, CHN1, IFI27, FAM20A, OSER1, IER5, NNMT, EGR1, MVP, AK1, REV3L, RAB31, CTSK, NHERF1, CAVIN1, ANGPTL2, AFDN, COL5A1, SERTAD1, GDF10, EGR3, HTRA1, TRIM47, XBP1, PRELP, FRZB, ITGA1, ADCY2, CLEC11A, HLA-B, PLEKHB1, NAB1, LDB2, TAX1BP3, HMCN1, BNC2, COL3A1, HMGCS1, REXO2, MASP1, AKAP12, PRKCA, NRP1, CDK2AP2, TIPARP, LGALS3BP, B2M, RPS12, VMP1, PDE10A, TLN1, PERP, IFRD1, CD81, NFATC1, DDIT3, TSPAN4, SERPINB1, STXBP6, VGLL3, IL11RA, CCDC146, THSD1, RLF, GPC6, SLIT3, HSPE1, KLK1, MEOX2, MBNL1, UBE2D3, CNN2, MATN2, PLSCR1, ABLIM1, FBXL14, VASN, FHL3, EZR, ARL6IP5, PGF, UGDH, GLIS1, COQ10B, AQP1, BAG3, FAXDC2, MYO10, LTBP2, NOTCH3, ZFP36L1, SERTAD3, ADAMTSL4, CYS1, ATP6V1C1, NUCLEOLIN, TMSB4X, RBKS, H2AX, FBLN2, AHR, LRRC8D, F5, HSPA8, EIF5, LAMC1, GDF15, COL8A1, CSRP1, RABAC1, CASP3, ZFAND2A, BASP1, APBB2, TWIST1, EFNA1, ARL13B, HSP90AA1, UBB, HNRNPA1, FSTL3, MT-CO3, ATL3, ELOVL5, DNAJA4, EIF4A1, MAP4, FLT3LG, SPARCL1, CERCAM, MT1X, HSPH1, HNRNPA2B1, RPS6KA3, LSAMP, ANXA5, SNTB2, PLS3, SLC2A1, SCN7A, MKX, CALU, REM1, CRIP1, GABARAPL1, DYNC1I1, COL28A1, UBC, TNFRSF19, SPRY1, TXNIP, FGF18, KIAA0040, CXCL1, LMO7, KLF9, WNT5A, ADAMTS4, MMP2, DOCK6, FRMD4B, S100A10, ITM2A, ENG, PPP2CB, SIRT1, HIBCH, RELB, CAV1, IRF1, TYMP, CTSH, SSC5D, HSPA6, SOX9, SELENOP, ALCAM, RPLP0, PCDH8, C1QTNF4, MSN, LGALS7B, KLF5, EBF1, NUCB2, CAST, PLK3, FGF13, CAMK2N1, ITGB4, ST13, ZNF331, PTMA, MAPRE1, TNFSF9, ILK, KLF2, STC2, INTS6, RPS27, DSE, CAPNS1, GGT5, LRRC2, MYL9, CLTB, PKM, SOCS3, GTF2B, ASIP, DUSP8, CHLSN, TNFRSF21, DSTN, JCAD, ECM2, QSOX1, LARP6, KDSR, ISLR, ZEB2, MT-ND5, SMC5, RPS28, ZC3H12A, FOS, SLPI, MICOS10, SCARA3, ACTA2, CYB5R3, REL, TNNC1, JUN, COL1A2, THSD4, HIPK3, PFKFB3, TIAM1, MAFF, RILPL2, HOPX, PAWR, MORF4L2, HSPB7, TSKU, SPARC, DUSP5, ARHGDIB, HDGFL3, PPIC, RTKN, FNIP2, HAS1, ZSWIM6, NFIA, PEA15, MT-CO2, PFN1, ARF4, PKDCC, TLN2, RND1, BCAS2, CEBPB, TMEM176B, C7, WNT9A, TNFRSF12A, NEGR1, CDH19, NFIL3, ANTXR1, TAGLN2, GLUL, MAMDC2, RBPMS, PLCB1, RNASET2, ATP6V0C, MAT2A, SYNE2, FBLN5, PHLDA2, MAP3K8, SECTM1, TNIK, CYSTM1, PLEC, BACH1, KLF10, CPXM1, RCN3, MISP3, SLC29A1, MT1E, ARHGAP42, ACTG1, BMPR1B, ODC1, STK3, TMT1A, LRFN5, GPX3, S100A11, DEPP1, FGF7, MYO6, GFRA2, CEP85L, SRM, ANKRD37, AIG1, TBCB, TRA2A, SKP1, TM4SF1, MGST3, FZD1, CCN5, PPP1R15A, TGFBI, CAB39L, MT1A, FNDC1, DNAJB1, PSD3, PLA2G5, RFTN1, CEBPD, RSPO4, RAMP2, MAP1B, CD9, YPEL2, CBR3, RPS29, EFS, LAMA4, PTHLH, ATP8B2, PDE4D, CCT4, SPRED2, BTG1, CCNL1, TENM4, ZBTB21, CKB, DNM1, NFIC, BGN, CALR, FAM43A, BZW1, HSPA4, CLDN1, EMILIN3, ANK2, NUDT4, CSTB, OMD, ERO1B, GUCY1B1, SEPTIN7, KANK4, FHL2, GAS6, VCAM1, PLPP3, PRSS23, MYADM, SLFN11, LAMP1, PAG1, PODNL1, CTSC, PRMT9, ACTRT3, ADIRF, IGF2, CFAP161, COTL1, LPCAT2, PPFIBP1, DUSP16, PHGDH, RAN, TXN, PSME2, SLC12A2, MRC2, PMEPA1, NR4A1, ACTN4, LAPTM4A, CORO7, CNN3, ABCA8, MYO1B, FBLN1, ARF1, CLSTN3, CXCL14, PRUNE2, RND3, IER5L, PSIP1, TCEAL7, PAK3, RGS16, SBDS, PITPNB, MTSS1, NTM, USP36, ATF3, YWHAH, DDX5, CADM3, FDFT1, PDGFRB, GADD45G, SLC6A6, CAVIN3, G0S2, PDGFD, TMEM47, TCEAL9, MAP1A, ARHGAP10, DEDD2, PRG4, ZFP36, DIAPH1, SLC25A33, PALMD, FOXS1, GMPR, ACAT1, MAP1LC3B, LITAF, ARHGAP24, NLGN1, NFE2L2, SEMA3G, IFITM3, MARVELD1, AEBP1, ITGA6, ASAP2, UBE2E2, RDH5, EFEMP1, ADGRD1, SLC43A3, AOPEP, CTNNAL1, CACYBP, MRPL18, SERPINE2, THBS2, MKNK2, OAF, SH3PXD2A, YBX3, HMGA1, TPM4, QPCT, RPL39, MEDAG, TMPO, SEC31A, SMAD9, LPAR1, WNT11, HYCC1, A2M, RARB, NAMPT, EGFR, TMEM100, HRH1, SH3GL1, SH3KBP1, AMD1, ZBTB35, FN1, COXFA4L2, OLFM1, PEAK1, ANXA11, BCL3, SSPN, SCML1, SPTSSA, FOXD2, TSC22D1, RAB3IL1, PRPF38B, MFGE8, CD99, VEGFA, ITGB5, SUSD2, SLCO1C1, PPP1R14B, EPHA3, ETV1, FAM50A, MFAP2, SPON2, NKD2, EDIL3, NBL1, HSPA1A, CKS2, NEU1, NR1H3, IQCJ-SCHIP1, TRAF4, TPM1, CC2D1A, TRPS1, NRP2, CFD, WLS, CCDC80, COX7A1, LRP10, ABCA9, LDOC1, CNTFR, RPS21, CHD1, CDIP1, FAM110B, SBSPON, TBX15, FAM3C, INMT, RBM39, GJB2, HSPA9, AHNAK2, ATP1A2, DYNLL1, AXIN2, IL18, SWAP70, GABARAPL2, WWTR1, PDGFRL, IL34, CSPG4, DAD1, KIF22, MT-CYB, UBE2S, FOXP2, CDH13, MEGF6, RCN1, COPZ2, BTG3, GPC3, TENT5C, TPPP3, FOSL2, SIK3, SEPTIN9, OLFML2B, LDHB, CDO1, CDC42EP3, CAPG, PRDM8, TECR, PTGDS, COL4A1, SPSB1, ABCC9, SLC1A3, PAMR1, GLUD1, TENM2, H3-3B, DNAJB4, DCN, CCNT1, CLIC1, COL21A1, NR4A3, PNRC1, ACKR3, ASPN, TNC, CALCRL, CPAMD8, COL6A3, SUN2, SERPINF1, TAGLN, HMOX1, LRRC7, ARL5B, CILP, ARL4D, SOD3, SKI, ANGPTL5, ZNF326, EHD2, FOXC2, SFPQ, BHLHE40, TUBB2B, TSHZ3, RECK, SFXN3, STK17B, SPTLC2, MFAP5, EDNRB, SIPA1L1, PSMA7, SCARA5, SPRY2, MAN2A1, P4HA3, P4HA1, LGALS3, ADGRL2, OLFML2A, TNFAIP3, CXCL3, IGFBP2, SEMA6D, ADAMTS1, TUBA1A, COL23A1, IGFBP4, SORBS1, FBN2, SEPTIN1, TSPYL2, SEMA3B, PTN, HIVEP2, LUC7L, ARHGDIA, C3orf70, CPE, DLEU7, CLU, ARMCX3, GPNMB, IFITM1, LOX, DST, XG, IL6, SAV1, CILP2, C1R, SPATS2L, HSPA4L, ID1, F10, C1QTNF2, COL1A1, MXD1, JAM2, MT-ATP8, NDRG2, ECRG4, ARL4A, CSRNP1, KIAA1755, SNRPG, PTGS2, CCL19, GALNT13, ANXA2, LEPR, COL15A1, SPRY4, AFF3, FLRT2, TRIB2, EPHX1, LRIF1, COL12A1, FXYD1, TUBB6, OLFM2, PDPN, SLC22A3, LONRF1, DDAH2, SEMA3C, SPHK1, STIP1, CCL2, GPRC5A, SLC3A2, CLK1, PID1, IDI1, MGAT5, CD55, TMEM45A, ALX4, AHSA1, RUNX2, CH25H, ITGA7, CD109, CRABP2, MT-CO1, SFRP2, CRIP2, RUNX1, MARCKSL1, HLA-C, MCTP1, ABI3BP, GADD45B, ITPKC, MCC, TUBB4B, ABCA10, GPR4, SERP1, IER2, NTN1, IL15RA, SCLT1, JMJD6, ITPRIP, JAG1, DDX3X, FCGRT, MAFB, AKIRIN1, PDLIM5, COL8A2, TAF7, FAM180B, SEMA4A, RBP4, TOP1, ID3, RAMP1, PTPN14, C11orf96, CMKLR1, FIBIN, COL6A1, PTK7, SLC38A2, NHERF2, GSTM5, MIDEAS, TGIF1, CYCS, KANSL1L, C17orf67, IGFBP6, LDLR, ICAM1, HES4, TRIM69, ANXA4, CHCHD10, RPS27L, MPRIP, THBS1, FXYD6, S100A4, JUNB, ENTPD2, SEC11C, HM13, SCARF2, TWIST2, VKORC1, NID1, ZBTB10, FMOD, SDCBP, RBM25, WNT6, IGFBP5, PPM1D, PLK2, PPP4R2, THBS3, NFKB1, GPC1, NFKBID, CYGB, RASAL2, NPM1, MT1M, SLC7A2, TAMALIN, BMP7, FNIP1, NRIP1, SGK1, TCIM, ABCA6, STMN1, PHLDB1, NFKBIA, RSPO1, TLE2, EFNB2, FOSB, CYP4B1, PLXDC2, FAM114A1, RASL11A, HGF, GFRA1, GLDN, PNP, PCBP1, ISYNA1, RFLNA, KIAA1671, PLPP2, ARIH1, PSAT1, HNRNPC, COL4A2, MMP11, FOXD1, FMO2, COCH, THBS4, ADH1B, PHLDA3, C19orf33, COL13A1, SLC2A3, TAC1, SH3BP5, MLF1, LRCH1, ADAMTS17, CD151, RPS18, TUBB2A, TMBIM1, TJP1, COL6A2, SVEP1, UGCG, F3, CLEC14A, TBX2, COLEC12, RCAN1, NECTIN2, ECM1, SARAF, AFAP1, HOMER1, F13A1, BRD2, DPP4, HDX, CCPG1, RPL28, ATP2B4, CAV2, NAAA, FGFBP2, MICAL2, CBARP, APOE, CNTN4, PPP2CA, CHORDC1, FAM53C, HEYL, NOCT, KLF12, NDUFA13, PTGES3, NFIX, CACNA2D3, TSHZ2, NIBAN1, IQGAP1, SDK1, MEPCE, MSX1, ENPP1, THBD, MSMO1, ID4, LAMB2, EPDR1, ISM1, HILPDA, ARID5A, DPYSL3, INPP1, COBLL1, PIM3, RPL22L1, VWA1, LRRC15, LZTS1, RGMA, PLEKHA6, PTCH2, TPT1, SLC24A3, ANKH, TENT5B, LMNA, CHRDL1, FLNA, HNRNPA0, MYL6, HIC1, SELENOK, EBF2, IGFBP7, SOX8, HNRNPDL, HINT1, SHISA3, CAPN2, TTC39C, HCFC1R1, FEM1C, FAM171B, CIMAP1B, PLXDC1, FKBP4, RARRES2, DIO2, PPID, CTHRC1, HMGCR, SNCG, ANGPTL4, FAIM2, CPEB2, SOX4, CRLF1, GPBP1, PPP1R10, CFH, ZFAND5, CCN3, CD74, LGR5, PCDHB4, CFL1, SOD2, SCRG1, BAMBI, UBASH3B, DKK1, DBNDD2, JDP2, PTGIS, CXCL12, CTSB, SERPINH1, CALM1, CDKN1C, KAZN, FZD2, PPL, CD200, GLI3, NFIB, ROBO2, SULT1A1, SRSF3, PAPPA, PLEKHA4, PTBP3, GAB1, HIF1A, TENT5A, ATP2B1, LUM, CIRBP, KLF6, MFAP4, TMEM204, PSAP, CYP7B1, DOCK11, ALDH1A3, PRDX1, LIMD1, UACA, GLT8D2, INSIG1, PLP2, APOD, PEAR1, EIF4A2, BLVRB, GAB2, SYNGR2, FOXC1, JAM3, WFDC1, NQO1, PLAAT3, TNXB, PRICKLE1, TRA2B, BTG2, PDLIM7, EMP3, C1S, SASH1, LRP1B, HSPB1, COL16A1, GOLIM4, LTBP4, DOCK9, P2RY14, CD44, NDFIP1, S100A6, RAB5A, IGFBP3, SOX5, PDGFA, MT-ND2, CAVIN2, LRRN4CL, MAPK1IP1L, TCF4, ATXN7, ERF, PHLDA1, TAF1D, STIM2, FZD4, TIMP2, ACSL3, FGL2, GAS1, IRX5, ENHO, RAP1B, KCNT2, H2AZ1, NGFR, ARG2, PDXK, HSD3B7, RETREG1, RGS6, TCF7L2, FSTL1, ETS2, TPM2, TUBA1B, GSN, PLEKHO1, CDC42EP2, ARL2, IL1R1, EDNRA, PRKG1, YWHAG, CLEC1A, GEM, CRISPLD1, MRGPRF, A1BG, FXR1, HSPA1B, MOK, CDC42EP5, HNRNPH3, CHSY1, CRYAB, FKBP5, MRPS6
